Source: Rummagene, which extracts columns of genes from supplementary tables. Genes are given as human symbols even where the study used another organism, and not in the table's order.

Genes (11): RAD51C, RAD51D, CHEK2, ATM, PALB2, BRCA1, BRCA2, MAP3K1, BARD1, CDH1, TP53
Column: jamaoncol-e235468-s002.xlsx-eTable_2-Gene; jamaoncol-e235468-s002.xlsx-eTable_4-Gene

Genes (8): BRCA1, RAD51D, RAD51C, BRCA2, PALB2, CHEK2, BARD1, ATM
Column: jamaoncol-e235468-s002.xlsx-eTable_3-gene

Paper: PMC10870185
